Source: Rummagene, which extracts columns of genes from supplementary tables. Genes are given as human symbols even where the study used another organism, and not in the table's order.

Genes (1663): AAAS, AAK1, AASDH, ABAT, ABCA6, ABCA7, ABCA9, ABCB7, ABCB9, ABCC1, ABCC8, ABCD2, ABCG4, ABHD13, ABHD17B, ABHD3, ABTB2, ABTB3, ACAN, ACVR1, ACVR1C, ADAM20, ADAM8, ADAM9, ADAMTS13, ADAMTS5, ADCY1, ADCY3, ADCY8, ADD1, ADD2, ADGRA1, ADNP2, ADSS1, AFF1, AGL, AGO1, AGO3, AGO4, AHI1, AIFM3, AK1, AKAP1, AKT1S1, ALDH1A3, ALG10B, ALG2, ALG6, ALKBH2, ALKBH8, AMD1, AMH, AMMECR1, AMT, ANAPC4, ANK1, ANKH, ANKRA2, ANKRD13A, ANKRD16, ANKRD24, ANKRD26, ANKRD29, ANKRD34C, ANKRD36C, ANKRD37, ANKRD49, ANKS1A, ANKS3, ANKS6, ANKZF1, ANO3, ANO6, AOPEP, AP4E1, APIP, AR, ARC, ARFGEF2, ARHGAP39, ARHGAP9, ARHGEF10L, ARHGEF11, ARHGEF18, ARID1B, ARID2, ARID3B, ARID4B, ARID5B, ARK2C, ARK2N, ARL13B, ARL4C, ARL5A, ARL5B, ARLN, ARMCX4, ARNT, ARSG, ASAH2, ASAH2B, ASB13, ASPSCR1, ASTE1, ASTN2, ATAD1, ATAD2B, ATF6B, ATG16L1, ATOSA, ATP10D, ATP13A3, ATP2B2, ATP2B3, ATP4A, ATP5MJ, ATP6V0A2, ATP8B2, ATPAF2, ATXN2L, ATXN7, ATXN7L1, ATXN7L2, B3GALNT2, B3GNT9, BAAT, BACH2, BAK1, BAZ1B, BAZ2A, BBS7, BCAS4, BCL10, BCL3, BCL7A, BCL9, BCO2, BEAN1, BEND7, BHLHE22, BHLHE40, BHLHE41, BICRAL, BLTP1, BMP8B, BRF1, BRICD5, BRINP2, BRSK2, BRWD3, BSDC1, BTBD3, BTBD8, BTN2A1, BTN2A2, BUD13, C19orf25, C19orf73, C1RL, C1orf162, C20orf96, C2CD3, C2orf68, C4orf33, C5orf24, C6orf47, CA7, CAAP1, CACNA1A, CACNA1C, CACNA1G, CACNA1I, CACNA2D2, CACNB4, CADM4, CADPS2, CALCOCO1, CAPN15, CAPN7, CARD9, CASP3, CASP8AP2, CBLB, CCAR1, CCDC126, CCDC136, CCDC146, CCDC154, CCDC177, CCDC181, CCDC184, CCDC186, CCDC57, CCDC61, CCDC78, CCDC88B, CCER2, CCL27, CCNB1IP1, CCNI, CCNI2, CCNL1, CCNO, CCR10, CCSER1, CD274, CDADC1, CDC42EP3, CDH7, CDHR3, CDIN1, CDK13, CDK5RAP2, CDKL1, CDKN1B, CDR2L, CDS1, CDYL, CEACAM19, CENATAC, CEND1, CENPC, CEP120, CEP131, CEP135, CEP152, CEP192, CEP44, CEP57, CEP85L, CEP95, CEP97, CERK, CFAP53, CFAP69, CHD1, CHD2, CHD9, CHGA, CHIC1, CHML, CHRD, CHRNA2, CHST12, CIT, CITED2, CIZ1, CKMT1B, CLASRP, CLCN2, CLEC16A, CLGN, CLIP4, CLK3, CLMP, CLVS2, CMKLR1, CMPK1, CMYA5, CNKSR2, CNNM1, CNOT6L, CNST, CNTLN, CNTRL, COBLL1, COG2, COL19A1, COL5A1, COL7A1, COQ3, CORO6, CORO7, CPAP, CPLX1, CPNE9, CPSF1, CRABP1, CREBRF, CREBZF, CRISPLD1, CRTC2, CRTC3, CRYGS, CSDC2, CSTF2, CTIF, CTNNAL1, CTPS2, CTSC, CTSZ, CTTNBP2, CUX1, CYB561D1, CYB5R4, CYP2U1, CYRIB, CYTH3, DACT2, DAXX, DBR1, DCAF1, DCAF16, DCBLD2, DCLRE1A, DCLRE1C, DCP1A, DCPS, DCUN1D2, DDX11, DDX19B, DDX39A, DDX3X, DDX46, DDX5, DDX55, DDX59, DEFB1, DEFB131A, DEGS2, DENND1B, DENND4C, DENND5B, DENND6A, DGCR8, DGKD, DGLUCY, DHX35, DHX40, DIDO1, DIP2A, DIS3, DIS3L2, DLG5, DMKN, DNA2, DNAAF2, DNAJC25, DNAJC28, DNAJC4, DNAJC5G, DNASE1L2, DND1, DOT1L, DPH7, DPM3, DPT, DPY19L2, DRC2, DSCAM, DSCAML1, DSCC1, DTWD2, DUS1L, DUSP1, DUSP7, DVL2, DXO, DYDC2, DYNC2H1, DYNLT5, DZANK1, ECD, ECM1, EDNRA, EEF1D, EEF2K, EEPD1, EFNA5, EFR3A, EGR1, EHD2, EHMT1, EIF2A, EIF2S3, EIF5A2, ELL, ELMOD3, EMILIN3, EML5, EMSY, ENKD1, ENTPD4, ENTREP2, EOGT, EPB41, EPC1, EPHB2, ERCC4, ERICH5, ERO1B, ERP44, ESCO1, ESF1, ESRRA, ESRRG, ETV6, EWSR1, EXOG, EXTL2, EYA3, EYA4, EZH2, FAABTP, FAAP100, FAIM, FAM110A, FAM120C, FAM135A, FAM135B, FAM13B, FAM20A, FAM216A, FAM43A, FAM76B, FAM78B, FANCC, FANCI, FASTKD1, FBLIM1, FBLN7, FBN1, FBXL4, FBXL6, FBXO21, FBXO32, FBXO46, FBXO9, FCHO2, FGF13, FGF14, FGF18, FGF7, FGF9, FHIP2B, FKBP5, FKBP7, FKTN, FLT1, FLT3, FLT4, FLYWCH2, FMN2, FNDC5, FOXN3, FRAT1, FRAT2, FRMD4A, FSBP, FSTL1, FZD4, FZD6, GAD2, GADD45B, GALE, GALNT3, GALR1, GARIN5A, GART, GAS2, GAS6, GDAP2, GFM1, GGA2, GHDC, GIGYF1, GIGYF2, GIN1, GIT2, GK, GLA, GLCCI1, GLIS1, GLS2, GMNN, GNAS, GNB3, GNPAT, GNRH1, GOLGA4, GOLGA6L10, GON7, GPAT3, GPATCH2L, GPATCH8, GPCPD1, GPHN, GPR108, GPR135, GPR137C, GPR146, GPR161, GPR180, GPR19, GPR61, GPR85, GPX7, GRAMD1B, GRM4, GSAP, GSDMB, GSE1, GSTT1, GTF3C2, GTF3C3, GUCA2B, H1-0, H1-1, H1-3, H1-4, H2AC8, H4C1, H4C16, HAPSTR1, HAT1, HAUS1, HAUS4, HAUS8, HCN2, HDAC4, HDAC6, HDAC7, HEATR1, HEATR3, HEATR4, HECW1, HELLS, HELQ, HELZ, HERC3, HERPUD1, HMBS, HMCES, HMGB2, HMGXB3, HNRNPA1L2, HNRNPR, HOMER3, HPS1, HR, HRC, HS3ST1, HSBP1L1, HSD11B2, HSF4, HSPA14, HSPA4L, HSPB2, HSPB9, HSPBAP1, HTR1F, HUNK, HYDIN, HYLS1, ICA1, IDE, IDS, IER2, IER5, IFFO1, IFNLR1, IFRD2, IFT172, IGDCC3, IGF1R, IGF2BP3, IGFALS, IGFBP2, IGLL1, IKBKB, IL1RAP, IL6R, IL7R, ILDR2, ILK, INHBA, INPP5B, INPP5F, INSIG2, INSM2, INSR, INTS8, INTS9, IP6K2, IQUB, IRAK1BP1, IREB2, IRF2BP1, IRF3, ISCA1, ISY1, ITFG2, ITGA11, ITGA2B, ITGB1, ITGB1BP2, ITGB3BP, ITM2A, ITPK1, ITPKC, ITPRIPL1, JADE1, JAK1, JAK2, JAM2, JARID2, JDP2, JMJD1C, JMJD6, JMY, KALRN, KANSL1, KANSL2, KAT6B, KBTBD2, KBTBD3, KBTBD8, KCNAB3, KCNC1, KCNC3, KCNC4, KCNH4, KCNK10, KCNK12, KCNT1, KCNV2, KDF1, KDM4C, KDM5C, KDM7A, KIAA0586, KIAA1217, KIAA1614, KIAA2013, KIF15, KIF27, KIF2C, KIF5A, KIFC2, KIN, KLF12, KLF9, KLHDC1, KLHL11, KLHL15, KLHL20, KLHL24, KLHL28, KLK7, KMT2A, KMT2E, KMT5B, KNG1, KPNA5, KRABD3, KREMEN1, KRI1, KRIT1, KRT8, KRTAP10-1, KRTAP5-2, KRTCAP3, KSR2, KYAT1, L2HGDH, LAG3, LAMA3, LAMA4, LAMA5, LAMC1, LAT, LATS1, LCA5, LEAP2, LEMD3, LEO1, LEPROTL1, LGI2, LIN52, LIN7A, LIN9, LMBR1, LNPEP, LNX2, LOC728743, LONRF3, LOXL2, LPCAT4, LPIN2, LRCH1, LRFN5, LRPAP1, LRR1, LRRC17, LRRC34, LRRC4, LRRC45, LRRC49, LRRC55, LRRC8C, LRRFIP1, LRRK2, LTB, LTV1, LURAP1L, LY6G5B, LY6G5C, LYPD5, LYSMD4, LZTS3, MADCAM1, MAMDC4, MAML1, MAN2A2, MAP2K3, MAP2K6, MAP2K7, MAP3K1, MAP3K13, MAP3K14, MAP3K21, MAP3K3, MAP3K6, MAP3K9, MAP4K2, MAP9, MAPKBP1, MASP2, MAST4, MATN4, MAX, MBD2, MBLAC1, MBNL2, MBP, MC1R, MCF2L, MCF2L2, MCM8, MCTS1, MCU, MECP2, MED11, MED23, MEF2A, MEF2C, MEIKIN, MEIS2, METTL15, METTL17, METTL24, METTL25B, METTL2A, MGA, MGARP, MGST2, MIB2, MICA, MICB, MID2, MIER1, MIMS2, MINDY3, MIPOL1, MIS18BP1, MIX23, MKLN1, MKNK2, MLLT10, MLXIP, MMP15, MNS1, MOGAT1, MOGAT2, MOK, MPHOSPH9, MPZL3, MRGBP, MRGPRF, MRNIP, MROH6, MROH8, MRPL35, MRPS31, MRRF, MRS2, MSANTD2, MSRB3, MTA2, MTAP, MTBP, MTCL1, MTERF2, MTFP1, MTFR1, MTG1, MTHFD2L, MTMR14, MTPAP, MTRF1, MTUS2, MUC20, MVB12A, MX1, MXD1, MXD4, MXI1, MYH7B, MYLK2, MYNN, MYO15A, MYO19, MZF1, N4BP1, N4BP2, N4BP2L2, NAA16, NAAA, NAALAD2, NAGPA, NARS1, NAT9, NBPF10, NBPF11, NBPF3, NCK2, NCOA3, NDRG3, NDUFAF7, NDUFS1, NEB, NEGR1, NEIL1, NEK1, NEK8, NELFA, NEXN, NFATC2IP, NFATC3, NFIC, NFIX, NFKB1, NFKBIA, NFKBIZ, NFYC, NGLY1, NHLRC2, NIPA1, NIPAL2, NIPBL, NKX1-2, NKX3-1, NKX6-3, NLRX1, NME5, NONO, NOP2, NOP53, NOP58, NOXO1, NPAT, NPIPA8, NPIPB11, NPR2, NR1D1, NR1D2, NR1H2, NR2C1, NR3C1, NR3C2, NR4A1, NREP, NRG2, NRG4, NSMAF, NSUN5, NT5M, NTM, NTNG1, NUB1, NUP188, NUP205, NUP54, NVL, NXPH3, ODF2, ODF2L, OGDHL, OGFOD2, OPRL1, OR2AK2, OR2L3, OR2L8, ORAI3, OSBP2, OSBPL2, OSBPL5, OSBPL6, OSGEP, OSGEPL1, OSGIN2, OVGP1, OXCT2, P2RX6, P3H1, P3H3, PACSIN2, PACSIN3, PAG1, PAIP1, PALB2, PAN2, PANK1, PAPOLG, PARD6B, PARG, PARP16, PASK, PATE2, PATJ, PATL1, PAXBP1, PAXIP1, PBRM1, PCBP2, PCDH11X, PCDH11Y, PCDHB11, PCDHB12, PCDHB13, PCDHB14, PCDHGA3, PCDHGA7, PCDHGB2, PCDHGB4, PCDHGB7, PCGF1, PCMTD1, PCNT, PCNX2, PCOLCE, PCP4L1, PCTP, PDCD7, PDE10A, PDE4A, PDE7A, PDIA5, PDP1, PDP2, PDPN, PDPR, PDSS1, PDZD8, PECR, PENK, PER1, PER3, PFKFB2, PGM3, PHACTR2, PHAX, PHC2, PHF19, PHF3, PHF6, PHF8, PHKA2, PHYH, PI4K2A, PIAS2, PIDD1, PIF1, PIGC, PIGL, PIK3CA, PIK3CB, PILRA, PIM1, PINX1, PIP5KL1, PJVK, PKD1, PKD2, PKD2L2, PKNOX2, PLA2R1, PLAGL1, PLAGL2, PLAU, PLAUR, PLCB4, PLCXD1, PLEKHA6, PLEKHA8, PLEKHH3, PLEKHM2, PLEKHO1, PLK2, PLK5, PLPP7, PLXDC1, PMAIP1, PNISR, POGK, POGLUT2, POGZ, POLD3, POLR1D, POMC, POMT1, POU2F2, POU3F2, POU3F3, POU3F4, POU6F1, POU6F2, PPARD, PPARGC1B, PPFIA1, PPIG, PPIL3, PPIP5K1, PPM1B, PPP1CC, PPP1R10, PPP1R15B, PPP1R16B, PPP1R35, PPP1R3D, PPP1R3E, PPP2R2D, PPP2R5D, PPP3CC, PPP4R3A, PPT2, PPWD1, PRAG1, PRC1, PRDM11, PRDM2, PRDM5, PRH2, PRIM1, PRKAR2A, PRKCA, PRMT7, PRMT9, PRORP, PRP4K, PRR14, PRR22, PRRT3, PRRT4, PRSS56, PSMD6, PTCHD4, PTGIS, PTGR3, PTH1R, PTPN2, PTPN4, PTPRD, PTPRT, PTTG2, PTX3, PUDP, PURA, PURB, PVALB, PXDN, PXYLP1, RAB11B, RAB11FIP2, RAB24, RAB37, RAB40A, RAB40AL, RABEP2, RACGAP1, RAD52, RAD54B, RAD54L2, RADIL, RALGAPA2, RALGAPB, RALGPS1, RANBP17, RAPGEF6, RASA3, RASD2, RASGRF1, RASL11A, RASSF4, RBAK, RBBP4, RBIS, RBM14, RBM15, RBM28, RBM41, RBM48, RBM4B, RBM6, RBM7, RBMS1, RCC2, RCL1, RCN3, RCOR3, RDH5, REEP2, REEP6, RELL2, RELT, REPIN1, RERG, RET, REV1, REV3L, RFX5, RFX7, RGL2, RGPD3, RGPD4, RGS16, RGS2, RGS6, RGS7, RHBDL3, RICTOR, RING1, RMC1, RMI1, RMND5A, RNF113A, RNF144A, RNF168, RNF180, RNF212, RNLS, RNPC3, ROCK1, ROR1, RORA, RORB, RP9, RPE, RPGR, RPIA, RPRD2, RPS6KA3, RPSA, RRM2B, RSAD1, RSAD2, RSBN1L, RSKR, RSPO2, RSRC1, RTEL1, RUNDC3B, RUNX2, RUSC1, RWDD1, SAA2, SAFB2, SANBR, SARM1, SAV1, SCAF11, SCAND3, SCLT1, SCN1A, SCN1B, SCRN2, SCRT1, SCX, SCYL2, SDR16C5, SEC14L1, SEC31A, SEC31B, SEC62, SECISBP2, SEL1L3, SELENOO, SEMA4G, SEMA6D, SEMA7A, SENP1, SENP7, SEPHS1, SEPTIN12, SEPTIN6, SERAC1, SERPINB9, SETBP1, SETD6, SETD7, SETDB1, SF3B1, SFI1, SGIP1, SGO2, SHD, SHFL, SHMT1, SIAH2, SIKE1, SIRAL2, SIRT4, SIRT7, SKA2, SKIDA1, SLC12A6, SLC12A8, SLC16A6, SLC16A7, SLC19A2, SLC24A2, SLC25A17, SLC25A34, SLC25A36, SLC25A37, SLC2A6, SLC2A8, SLC35A4, SLC35B4, SLC35C1, SLC36A1, SLC38A1, SLC38A11, SLC38A2, SLC38A9, SLC39A13, SLC39A14, SLC39A8, SLC3A1, SLC44A5, SLC45A1, SLC46A3, SLC4A8, SLC4A9, SLC5A4, SLC5A6, SLC67A2, SLC6A15, SLC6A17, SLC6A6, SLC8A1, SLC9A5, SLCO4A1, SLITRK3, SLMAP, SMARCC1, SMARCD2, SMC2, SMC5, SMCHD1, SMCO4, SMG9, SMIM3, SMOC2, SMYD4, SNRNP35, SNRNP40, SNTG1, SOAT1, SOCS5, SOHLH1, SORBS1, SORBS3, SP3, SP9, SPACA6, SPAG4, SPART, SPECC1, SPIRE2, SPRY3, SPTB, SPTBN4, SPTBN5, SPTSSB, SRA1, SRFBP1, SRRM3, SRSF1, SRSF11, SSH3, ST3GAL5, ST3GAL6, ST6GALNAC1, ST7L, ST8SIA1, STAC2, STAG1, STAM2, STARD10, STARD5, STARD9, STIM2, STK11IP, STK26, STK33, STK36, STON1, STPG1, STRADA, STRBP, STRN, STS, STX1B, STX8, SUGP2, SUPT20H, SUPV3L1, SUV39H2, SUZ12, SYBU, SYCP2, SYNE4, SYT12, SYT17, SYT2, SYT6, SZT2, TACC3, TADA2B, TAF1C, TAF1D, TAF3, TAF4B, TANK, TAP1, TARDBP, TAS2R10, TAS2R13, TAS2R14, TAS2R19, TAS2R30, TAS2R31, TAS2R4, TAS2R43, TAS2R45, TAS2R5, TAS2R50, TBC1D1, TBC1D16, TBC1D2B, TBC1D30, TBC1D4, TBCE, TBCEL, TBL1X, TBL1Y, TBX1, TC2N, TCAIM, TCERG1, TCF7L2, TCHP, TCTN2, TDRD1, TDRD3, TDRD6, TENM2, TEPSIN, TES, TET1, TFAM, TFB1M, TFB2M, TGFBR1, TGM1, THAP10, THAP2, THEM4, THG1L, THOC2, THSD4, THSD7A, TIA1, TIAL1, TIAM1, TIFA, TIGD2, TLCD3B, TLE2, TMCC1, TMEM127, TMEM132E, TMEM145, TMEM150A, TMEM216, TMEM223, TMEM265, TMEM39A, TMEM41B, TMEM86B, TMSB10, TMSB15A, TNFAIP8, TNFRSF25, TNIP1, TNNC2, TNRC6A, TNRC6C, TOB1, TOP1, TOR2A, TP53AIP1, TPCN1, TPP2, TPR, TPRKB, TPSG1, TRANK1, TRERF1, TRIM13, TRIM26, TRIM32, TRIM33, TRIM4, TRIM52, TRIM7, TRIO, TRIP11, TRIT1, TRMO, TRMT11, TRMT2B, TRMT61B, TRMT9B, TRMU, TRNP1, TRPC3, TRPM2, TRPM3, TRPM7, TRRAP, TSC22D1, TSEN2, TSEN54, TSHZ1, TSHZ3, TSLIG1, TSNARE1, TSPAN9, TSTD2, TTBK2, TTC14, TTC17, TTC21B, TTC39B, TTC39C, TTLL5, TUBD1, TUBE1, TUBGCP3, TUG1, TUT4, TWNK, TXNRD2, TYW1B, UBAP1, UBAP1L, UBE2D1, UBE2O, UBE2QL1, UBL3, UBN2, UCP3, UIMC1, UMAD1, UNC13C, UNKL, UPF2, UPF3A, UPP1, URM1, USF2, USP1, USP13, USP16, USP28, USP3, USP36, USP45, USP47, USP49, USP53, UST, UTP23, UTRN, UXS1, VAMP1, VAV3, VCF2, VCX, VCX2, VIPR2, VN1R1, VPS13C, VPS36, VPS54, VSIG10, VWC2, VWDE, WAPL, WASHC1, WASHC2A, WASHC4, WDPCP, WDR19, WDR33, WDR70, WDR81, WDR90, WDR91, WFIKKN1, WNK2, WNT3, WRAP73, WWP2, XBP1, XKR6, XKR8, XYLT2, YARS1, YBEY, YJU2B, YPEL4, YTHDC1, ZBED5, ZBED6, ZBTB1, ZBTB16, ZBTB21, ZBTB34, ZBTB38, ZBTB40, ZBTB43, ZBTB47, ZBTB5, ZC3H10, ZC3H6, ZCCHC10, ZCCHC8, ZCCHC9, ZDHHC11, ZDHHC13, ZDHHC18, ZDHHC2, ZDHHC5, ZFAND4, ZFP14, ZFP37, ZFP82, ZFY, ZFYVE19, ZFYVE28, ZGRF1, ZHX3, ZIM2, ZKSCAN3, ZKSCAN4, ZMAT4, ZMYM4, ZMYM5, ZMYM6, ZNF10, ZNF124, ZNF132, ZNF133, ZNF136, ZNF148, ZNF165, ZNF175, ZNF180, ZNF182, ZNF195, ZNF224, ZNF250, ZNF251, ZNF264, ZNF266, ZNF268, ZNF273, ZNF280D, ZNF284, ZNF287, ZNF292, ZNF322, ZNF333, ZNF334, ZNF33A, ZNF34, ZNF354B, ZNF354C, ZNF358, ZNF362, ZNF383, ZNF385A, ZNF385B, ZNF394, ZNF395, ZNF396, ZNF398, ZNF407, ZNF41, ZNF417, ZNF446, ZNF487, ZNF491, ZNF496, ZNF500, ZNF502, ZNF507, ZNF510, ZNF518A, ZNF519, ZNF526, ZNF547, ZNF555, ZNF557, ZNF586, ZNF595, ZNF615, ZNF620, ZNF630, ZNF641, ZNF653, ZNF654, ZNF655, ZNF660, ZNF662, ZNF669, ZNF670, ZNF684, ZNF692, ZNF70, ZNF714, ZNF718, ZNF740, ZNF76, ZNF774, ZNF780B, ZNF782, ZNF789, ZNF79, ZNF8, ZNF800, ZNF81, ZNFX1, ZNG1A, ZNG1E, ZSCAN23, ZSCAN9, ZSWIM4, ZYX, ZZEF1
Column: 41380_2025_3133_MOESM2_ESM.xlsx-Sheet3-Unnamed_3

Genes (218): ACAA2, ACKR3, ACO2, ACOX2, ACSF2, ADCY2, ADD3, ADGRV1, ADHFE1, ADORA2B, AGFG2, AK4, AKR7A2, ALDH1L1, ALDH2, ALDH4A1, ANGPTL4, APLNR, APOE, AQP1, AQP4, ARRB1, ASAP3, BBOX1, BCAN, BCKDHB, BDH2, BHMT2, BMP7, C5, CACHD1, CD38, CERS1, CHRDL1, CHRNB1, CLDN10, CLU, COL5A3, CPE, CRYZ, CSGALNACT1, CTH, CTNND2, DBI, DCLK2, DDAH1, DIAPH3, DIO2, DKK3, DMGDH, DOLK, DPYSL3, EDNRB, EFEMP1, EFHC2, ELMO2, EMID1, ENKUR, ENO1, EPHX1, ETNPPL, EYA2, EZR, FADS2, FAM107A, FAM167A, FAM171B, FAM184A, FBXO2, FERMT2, FEZF2, FGF2, FGGY, FJX1, FZD8, GABBR1, GABRA2, GABRB1, GBA1, GDPD2, GJA1, GLI3, GLUD2, GPC4, GPC5, GPD2, GPM6B, GPR143, GPT2, GRM3, GSTM5, HEPH, HGF, HPR, HRH1, HS2ST1, HSD17B6, HSDL2, HSPB1, IDH2, IFT27, IGFN1, IL17D, IL17RB, IL33, JUN, KCNN3, KCTD15, KCTD21, LAMA1, LDHD, LGI4, LGR4, LIX1, LMO3, LRP1B, LRRC3B, MAOB, ME1, MGST1, MLC1, MOXD1, MRAS, MT1G, MT2A, MT3, MYH15, MYOM1, NADK2, NDP, NEK11, NHSL1, NKAIN3, NKAIN4, NQO1, NR2E1, NTNG2, NTSR2, NWD1, OAF, P2RY1, PAMR1, PARD3, PAX6, PBXIP1, PCSK5, PDLIM3, PGM1, PHACTR3, PHGDH, PIR, PLEKHA7, PLIN5, PLTP, POFUT3, PON2, PON3, PRDM16, PRSS35, PRXL2A, PSD3, PTCHD1, PTN, PTPRA, PTPRF, PTPRZ1, RAB34, RANBP3L, RGN, RGS20, RNF182, SARDH, SCG3, SCRG1, SELENBP1, SEMA4A, SIRPA, SLC16A9, SLC1A2, SLC1A4, SLC25A18, SLC2A12, SLC30A10, SLC39A11, SLC39A12, SLC44A2, SLC44A3, SLC7A11, SLCO1C1, SORCS2, SOX2, SOX5, SOX9, SPARC, SSPN, STON2, STOX1, TLCD1, TLCD5, TMEM150C, TMEM164, TMEM47, TNNT1, TP53BP2, TPP1, TRAF3IP2, TRPS1, TTPA, TTYH1, TUBB2B, VANGL2, WFS1, WIF1, WNT7B, WWC1, ZFP36L1, ZFYVE21, ZMYND12
Column: 41380_2025_3133_MOESM2_ESM.xlsx-Sheet7-Table_S7_Results_of_cellular_overlapped_genes_with_PLS1_and_PLS1-_genes_in_different_AMDD_subtypes

Genes (104): ADAMTS8, ADAMTS9, ADIRF, ARL15, ASS1, B3GNT2, BIRC3, CA5B, CALD1, CAP1, CAPNS1, CCDC3, CCDC68, CCN2, CCNY, CD63, CDYL2, CENPP, CPAMD8, CRIM1, CRIP2, CTR9, CYB5R3, DDN, DEAF1, DIO3, DOCK9, DYRK3, EIF1, EML1, FKBP1A, FOXF2, GCNT1, GNAI2, GRP, GSTO2, GUK1, HES4, HPCAL1, HSP90B1, ISYNA1, ITM2B, JUN, KCTD12, KLF6, LAPTM4A, LGALS1, LMCD1, MT1A, MT1E, MT1F, MT1M, MT1X, MYADM, MYL12B, MYL6, NIBAN2, NTAN1, NXN, OAZ1, OPA3, OPTN, OST4, P4HA2, PCBP3, POLR2L, POMP, PRSS23, PRXL2A, PSMC3, PSME1, PSME2, PTGES, RAB13, RAC1, RBM43, RPL27A, RSU1, S100A10, S100A16, S100A6, SERF2, SHC2, SHISA5, SKAP1, SLC16A2, SMIM10, SNAI2, SNTB1, SPARC, STOM, TFRC, TIMP1, TMSB10, TPI1, TSKU, TTLL1, TUBB, TUBB4B, UBE2L6, UBE2S, VAT1, VCL, VIT
Column: 41380_2025_3133_MOESM2_ESM.xlsx-Sheet7-Unnamed_1

Genes (175): ACTG1, ADAMTS19, ADCY2, ADGRB3, AK5, ANO3, APLP2, ARL15, ARNT2, ARPP19, ASIC2, ATL1, ATP6V1A, ATP6V1E1, ATP8A2, ATP9A, B4GAT1, BAALC, BAIAP2, BCL11B, BEX1, BLCAP, BTBD9, CA10, CACNG3, CALM1, CBLN2, CCDC3, CCK, CDH10, CDH13, CDH8, CDH9, CELF5, CHL1, CLU, COL11A1, COL5A2, CPE, CPNE5, CREG2, CRYM, CSGALNACT1, CYP46A1, DCLK2, DGKB, DKK3, DLG2, DNAJA1, DOK6, DPYSL2, DYNC1I1, DYNLL1, DZIP3, EIF1, ENC1, ENO1, ENOX1, EXOC6, FBXL16, FHOD3, FTH1, GABRA2, GABRB1, GABRB3, GALNT14, GAP43, GDA, GNG2, GNPTAB, GPC6, GRIA1, GRIK4, GRIN3A, GRM3, GUK1, HINT1, HPCAL1, HSP90B1, HTR1E, ITGB8, ITM2B, KCNMB4, KCNQ2, LHFPL3, LINGO1, LMO3, LONRF2, LRP1B, LRRN2, LUZP2, MACROD2, MAN1A1, MAP2K1, MAPK1, MAST3, MBOAT2, MCTP1, MRTFB, MT3, MTCH1, MYH10, NAV3, NCAM2, NCKAP1, NDST3, NEDD4L, NETO1, NISCH, NKAIN2, NOL4, NPTXR, NRCAM, NTNG2, OPTN, PACRG, PAK3, PCDH17, PCMT1, PDE1A, PDE2A, PEA15, PGM2L1, PI4KA, PID1, PLCH1, PLEKHB2, PPP2R5C, PRNP, RAC1, RASGEF1C, RASGRF2, REEP5, RGS4, RHBDD2, RIT2, ROBO2, RTN3, RUNDC3A, RXFP1, SCN3B, SERINC1, SEZ6L, SHC3, SHISA9, SIRPA, SLC39A11, SLIT1, SLIT3, SNCA, SORCS2, SOX5, ST6GALNAC5, STMN2, SUSD4, SYN2, SYNPR, TLK1, TMEFF2, TMEM108, TMEM130, TMEM59L, TMSB10, TMSB4X, TPI1, TPST1, TUBA1A, TUBA1B, TUBB2A, UCHL1, XYLT1, YWHAB, YWHAG, YWHAH, YWHAZ
Column: 41380_2025_3133_MOESM2_ESM.xlsx-Sheet7-Unnamed_2

Genes (131): ABI1, ACTG1, ADAMTS19, ADCY2, ADGRB3, AK5, ALK, APLP2, ARL15, ARNT2, ASIC2, ATP6V1A, ATP8A2, BCL11B, BEX1, BLCAP, CACNG3, CANX, CCK, CDH10, CDH13, CDH8, CDH9, CELF5, CHL1, CNR1, CNTN6, COG5, COL11A1, COL16A1, COL21A1, COL5A2, CYP46A1, DGKB, DKK3, DOCK9, DOK6, ENOX1, FHOD3, FOXG1, FSTL5, FXYD6, GABBR1, GABRB1, GLG1, GNG4, GPC6, GRIA1, GRID2, GRIK2, GRIN3A, HPCAL1, HSP90B1, HTR1E, IGF1, IGSF11, ITM2B, KCNMB4, LARP1, LHFPL3, LONRF2, LRP1B, LUZP2, MACROD2, MAGED1, MAN1A1, MBOAT2, MCTP1, NCAM2, NDST3, NECAB2, NEDD4L, NETO1, NETO2, NKAIN3, NPTXR, NPY, OXCT1, PACRG, PAK3, PCDH15, PCDH17, PGM2L1, PHF20L1, PID1, PLCH1, PLPPR4, PLS3, PRNP, RAB3C, RAB3IP, RASGRF2, REEP5, RIMBP2, RNF150, ROBO1, ROBO2, RTN3, SAMD4A, SERINC1, SEZ6L, SH3GL3, SH3KBP1, SHC3, SHISA9, SPHKAP, SRGAP1, SST, ST6GALNAC5, SUSD4, SYN2, SYNPR, TAC1, TFDP2, TIMP2, TLK1, TMEFF2, TMEM108, TMEM130, TMEM59L, TMSB4X, TMTC1, TOX3, TPST1, TRPS1, TUBA1A, TUBB2A, UCHL1, WIF1, WLS, YWHAB
Column: 41380_2025_3133_MOESM2_ESM.xlsx-Sheet7-Unnamed_3

Genes (104): ADAP2, AIF1, ALOX5, APBB1IP, ARHGAP25, ARHGDIB, ARPC3, ARRB2, ATP6V0E1, B3GNT5, BATF3, BCAS2, C1QB, C3, CAP1, CAPG, CAPNS2, CAPZB, CASP1, CCR1, CD83, CD84, CH25H, CLPB, CMTM7, CORO1A, CX3CR1, CXCR4, CYB561A3, CYBB, CYTL1, DHRS9, DNAJC2, DOCK8, DR1, E2F3, EGR3, ETF1, FAM149A, FCGBP, FOLR2, FYB1, GGTA1, GMFG, GNB4, GRID2, GTPBP4, HCK, HCST, HLA-DMB, ITGAM, ITGB2, ITM2B, KCTD12, KYNU, LCP1, LPAR6, LPCAT2, LST1, LYN, MAN1A1, MILR1, MR1, MRC1, MS4A7, NABP1, NAV3, NPC2, P2RY13, PELI1, PLCB2, PTGER4, RAB32, RAP2B, RASGEF1C, RGS10, RGS18, RHBDF2, RILPL2, RNASE6, RNASET2, SFMBT2, SH2B3, SKAP2, SLA, SLC2A5, SMAD3, SPRED1, SRGAP1, SUSD3, SYTL3, TBC1D14, TLR3, TMC8, TMED5, TMEM106A, TNFRSF11A, TRIB1, TXLNB, UBE2E2, VAMP8, VAV1, VSIG4, WDFY4
Column: 41380_2025_3133_MOESM2_ESM.xlsx-Sheet7-Unnamed_4

Genes (67): AGA, AGTPBP1, AK5, ANK3, BCHE, C1GALT1, CA10, CALD1, CDC42SE2, COL16A1, CPNE2, DHCR24, DLG2, DPYD, DPYSL2, ECHDC1, ENPP4, FAM229B, GDE1, GET1, GPM6B, GRM3, GSKIP, HEBP1, ITGB8, KCNMB4, KCTD4, KIF2A, KLHL2, KLRC2, LHFPL3, LRATD2, MAPK8IP1, MEX3A, MND1, MOSPD2, NCAM2, NKAIN2, NSDHL, PCDH15, PDE1A, PDGFRA, PDHB, PHACTR3, PPP2R2A, PTBP2, RAB3IP, RALA, RASAL1, RNASEH2A, SENP2, SFRP1, SH3GL3, SMOC1, SOX3, SPPL3, SUGT1, TCFL5, THBS4, TMEFF2, TMEM151A, TMEM230, TPPP3, TUBA1A, TUBB4A, UBE2E2, XYLT1
Column: 41380_2025_3133_MOESM2_ESM.xlsx-Sheet7-Unnamed_5

Genes (25): ADGRL3, BCAN, CA10, CD81, CHL1, COL11A1, FERMT1, GPC6, GRID2, LHFPL3, LRP1B, LUZP2, NCAM2, NKAIN3, NRCAM, PCDH15, PDGFRA, PID1, PTPRZ1, SEMA5A, SEZ6L, SHISA9, SMOC1, SOX5, XYLT1
Column: 41380_2025_3133_MOESM2_ESM.xlsx-Sheet7-Unnamed_6

Genes (25): ABCD2, ADRB1, AMT, ARHGAP32, BRINP2, CEP85L, CLEC16A, FMN2, KNDC1, MAST4, MOK, PCDHGA3, PDE7B, PLCD4, PLOD2, POU3F2, RALGAPA2, RASSF4, RORA, RORB, SYCP2, TCF7L2, TRPM3, TSHZ1, VAV3
Column: 41380_2025_3133_MOESM2_ESM.xlsx-Sheet7-Unnamed_7

Genes (49): ABCA9, ACTN4, ADD1, ANKS1A, ARAP3, ARL13B, CEMIP, CNOT6L, COBLL1, COX7A1, CTNNB1, DDX11, DSP, EDNRA, EHD2, FES, FOXP1, FSTL1, FZD6, GPCPD1, H1-3, HERPUD1, HTR1F, INSR, ITM2A, KLF9, KRTCAP3, LAMA3, LIN9, LNX2, MYO5C, NFKBIA, NR3C2, OLFML2A, PLXDC1, PPARD, RASIP1, RSAD2, RUNDC3B, SEC14L1, SLC38A11, SLC39A13, SLC39A8, THSD4, TSC22D1, TUBD1, ZBTB38, ZNF394, ZNF407
Column: 41380_2025_3133_MOESM2_ESM.xlsx-Sheet7-Unnamed_8

Genes (142): ABCC8, ABLIM2, AHI1, ARHGAP32, ARID1B, ARL4C, ASTN2, ATP2B2, ATRNL1, BACH2, BCL11A, BRINP1, BRINP2, CABP1, CACNA1A, CACNA1C, CACNB4, CADPS2, CAMK1D, CCDC136, CCNI, CDH12, CEMIP, CIT, CKMT1B, CLEC16A, CNKSR2, CNTNAP5, CORO6, CPLX1, CPLX2, CTNNAL1, CTNNB1, CTTNBP2, CUX1, CUX2, DSCAM, DYNC2H1, EGR1, EML6, EPHA3, EXTL2, EYA4, FAM13B, FAM217B, FMN2, FOXP1, FOXP2, FRMD4A, FSTL4, GABRB2, GLCCI1, GRAMD1B, GRIN2A, HECW1, HIVEP2, HNRNPDL, IDS, ITPK1, KALRN, KCNB1, KCND3, KCNT1, KIAA1217, KIF5A, KIFC2, KSR2, LIN7A, LPCAT4, LRFN5, LRRK2, MAP3K13, MAST4, MCF2L2, MEF2A, MEF2C, MICAL2, MTUS2, NCALD, NEGR1, NIPAL2, NR2F1, NR3C1, NR3C2, NTNG1, OSBP2, OSBPL6, PARM1, PCDH11X, PCDH11Y, PCDH7, PDE7B, PDP1, PKD1, PKNOX2, PLAGL1, POU6F2, PPP3CA, PRICKLE1, PTCHD4, RANBP17, RBFOX1, RGS6, RGS7, RNF144A, RORA, RORB, RPL15, RUNDC3B, SCN1A, SCN1B, SEMA5B, SEMA6D, SETBP1, SLC24A2, SLC38A11, SLC44A5, SNTG1, SRRM3, SRSF11, STOX2, SUGP2, SYBU, SYN3, TAFA2, TENM2, TENM4, THSD7A, TRERF1, TRPC3, TRPM3, TSC22D1, TSHZ3, TTC39C, UNC13C, UST, VAV3, XKR6, ZBTB16, ZFYVE28, ZMAT4, ZNF385B
Column: 41380_2025_3133_MOESM2_ESM.xlsx-Sheet7-Unnamed_9

Genes (111): ABLIM2, ABTB3, ADAM22, AHI1, AMMECR1, ANK1, ANKH, ANKRD26, ANKS1A, ARL4C, ASTN2, ATRNL1, BACH2, BCL11A, BRINP2, CACNA1A, CACNA1C, CACNB4, CADPS2, CCDC136, CCNI, CDH12, CEMIP, CIT, CLEC16A, CNTNAP5, CORO6, CPLX1, CPLX2, CTTNBP2, CUX2, DSCAM, EEPD1, EML6, EPHA3, ESRRG, ETV6, EYA4, FGF13, FGF14, FRMD4A, GABRB2, GIT2, GPHN, GPR137C, GRIN2A, IDS, KCNAB3, KCNC1, KCND3, KCNT1, KIAA1217, KLF12, LIN7A, LPCAT4, LRFN5, MAST4, MEF2C, METTL15, MTUS2, NCALD, NEGR1, NR3C2, NTNG1, ODF2L, OSBPL6, PARM1, PCDH11X, PCDH11Y, PCDH7, PDE4B, PDE7B, PENK, PKNOX2, PTCHD4, PTPN4, PVALB, RALGAPA2, RANBP17, RBFOX1, RGS6, RGS7, RNPC3, RORA, RPS6KA3, RUNDC3B, SCLT1, SCN1A, SEMA6D, SETBP1, SLC44A5, SLC4A8, SNTG1, SRRM3, SYN3, TAFA2, TENM2, TENM4, THSD7A, TIAM1, TRANK1, TRIO, TRPC3, TSC22D1, UNC13C, UPP1, VSTM2A, VWC2, ZBTB16, ZMAT4, ZNF385B
Column: 41380_2025_3133_MOESM2_ESM.xlsx-Sheet7-Unnamed_10

Genes (34): ADAM9, ARID3B, ARL5A, ATP13A3, CDC42EP3, CITED2, CTSC, CYRIB, DNAH1, EEPD1, ESCO1, FRMD4A, HAUS8, HS3ST1, IL1RAP, IL6R, JDP2, KDM7A, MEF2A, MEF2C, MIS18BP1, NCOA3, PAG1, PILRA, PLAU, POU2F2, SLC25A37, SPIDR, STAMBPL1, SYNE4, ZBTB1, ZBTB21, ZCCHC8, ZNF267
Column: 41380_2025_3133_MOESM2_ESM.xlsx-Sheet7-Unnamed_11

Genes (22): ASB13, BTBD3, CASP8AP2, CDR2L, FBXO32, FKBP7, GALR1, KBTBD2, KMT2E, MBNL2, MBP, MGA, MXI1, PDE4B, PPP1R16B, RMND5A, RNF144A, SLC24A2, TMTC4, WDPCP, ZGRF1, ZNF268
Column: 41380_2025_3133_MOESM2_ESM.xlsx-Sheet7-Unnamed_12

Genes (9): ASTN2, ATRNL1, CMYA5, CTTNBP2, DSCAM, KLF12, PDE4B, SCN1A, SNTG1
Column: 41380_2025_3133_MOESM2_ESM.xlsx-Sheet7-Unnamed_13

Genes (52): ABCA7, ABCD2, ADCY8, AGL, AIFM3, AMT, BRINP2, CDHR3, CEP85L, CLEC16A, EEF2K, EFNA5, FMN2, GPR19, HSBP1L1, MAST4, MEIS2, MKLN1, MOK, NBPF10, NBPF11, NEK1, NTM, ORAI3, OSBPL2, PCDHGA3, PCDHGA7, PCDHGB7, PFKFB2, POU3F2, PPFIA1, PPP1R3D, PRDM5, PRKCA, RALGAPA2, RASSF4, RORA, RORB, SLC38A1, SORBS1, STK33, SYCP2, TCF7L2, TET1, TOB1, TPCN1, TRPM3, TSHZ1, VAV3, XYLT2, ZHX3, ZNF81
Column: 41380_2025_3133_MOESM2_ESM.xlsx-Sheet7-Unnamed_14

Genes (89): ABCA9, ACVR1, ADD1, ANKS1A, ARFGEF2, ARL13B, BHLHE40, CCNL1, CHST12, CNOT6L, CNTLN, COBLL1, DACT2, DDX11, DEGS2, DUSP1, ECM1, EDNRA, EEF1D, EHD2, EOGT, FLT1, FLT4, FSTL1, FZD6, GADD45B, GPCPD1, GPR108, GPR85, H1-3, HERPUD1, HRC, HTR1F, IER2, IGF1R, INSR, ITGA11, ITGB1, ITM2A, KLF9, KRTCAP3, LAMA3, LAMA4, LAMA5, LAMC1, LIN9, LNX2, LRRC17, MRGPRF, MX1, MYLK2, NFKBIA, NR3C2, NR4A1, PCOLCE, PHACTR2, PLCB4, PLXDC1, PPARD, PPP1R10, PTH1R, RAB37, RSAD2, RUNDC3B, SAV1, SEC14L1, SLC16A6, SLC35A4, SLC38A11, SLC39A13, SLC39A8, SLC5A6, SLC6A6, SLCO4A1, SMIM3, SMOC2, ST6GALNAC1, TAP1, TBC1D4, TES, THSD4, TNIP1, TSC22D1, TSPAN9, TUBD1, UTRN, ZBTB38, ZNF394, ZNF407
Column: 41380_2025_3133_MOESM2_ESM.xlsx-Sheet7-Unnamed_15

Genes (143): ABCC8, ADCY1, ADD2, AHI1, ARID1B, ARL4C, ASTN2, ATP2B2, BACH2, BLTP1, BRINP2, CACNA1A, CACNA1C, CACNB4, CADPS2, CCDC136, CCNI, CCSER1, CEND1, CHGA, CIT, CKMT1B, CLEC16A, CNKSR2, CORO6, CPLX1, CTNNAL1, CTTNBP2, CUX1, DIP2A, DSCAM, DSCAML1, DYNC2H1, EFNA5, EFR3A, EGR1, ENTREP2, EXTL2, EYA4, FAM13B, FMN2, FRMD4A, GLCCI1, GNAS, GRAMD1B, HECW1, IDS, ILDR2, INPP5F, ITPK1, KALRN, KCNT1, KIAA1217, KIF5A, KIFC2, KSR2, LAMA4, LIN7A, LPCAT4, LRFN5, LRRFIP1, LRRK2, MAP3K13, MAP9, MAST4, MCF2L2, MEF2A, MEF2C, MEIS2, MIPOL1, MTUS2, NDUFS1, NEGR1, NFIX, NIPAL2, NR3C1, NR3C2, NREP, NTNG1, OSBP2, OSBPL6, PCDH11X, PCDH11Y, PDE10A, PDP1, PHACTR2, PKD1, PKNOX2, PLAGL1, PLEKHA6, POU6F2, PRDM2, PTCHD4, PTPRD, PTPRT, RANBP17, RASGRF1, RBMS1, REEP2, RGS6, RGS7, RNF144A, RORA, RORB, RUNDC3B, SCN1A, SCN1B, SEC62, SEMA6D, SETBP1, SLC24A2, SLC38A1, SLC38A11, SLC44A5, SLC6A17, SLC8A1, SNTG1, SORBS1, SPTBN4, SRRM3, SRSF11, ST8SIA1, STRBP, SUGP2, SYBU, TENM2, THSD7A, TRERF1, TRPC3, TRPM2, TRPM3, TSC22D1, TSHZ3, TTC39C, UBL3, UNC13C, UST, VAV3, XKR6, ZBTB16, ZFYVE28, ZMAT4, ZNF385B
Column: 41380_2025_3133_MOESM2_ESM.xlsx-Sheet7-Unnamed_16

Genes (128): AAK1, ABAT, ABTB3, ADCY1, ADCY8, AHI1, AMMECR1, ANK1, ANKH, ANKRD26, ANKRD36C, ANKS1A, ARID5B, ARL4C, ASTN2, BACH2, BLTP1, BRINP2, CACNA1A, CACNA1C, CACNB4, CADPS2, CCDC136, CCNI, CCSER1, CDHR3, CIT, CLEC16A, CLIP4, CLVS2, COL19A1, CORO6, CPLX1, CTTNBP2, DENND5B, DGKD, DSCAM, DSCAML1, EEPD1, ENTREP2, ESRRG, ETV6, EYA4, FAM135B, FGF13, FGF14, FRMD4A, GAD2, GIT2, GNAS, GPHN, GPR137C, IDS, INPP5F, KCNAB3, KCNC1, KCNT1, KIAA1217, KLF12, KMT2A, LIN7A, LPCAT4, LRFN5, LRRFIP1, MAP9, MAST4, MEF2C, METTL15, MTUS2, NEGR1, NR3C2, NTNG1, ODF2L, OSBPL6, PCDH11X, PCDH11Y, PENK, PKNOX2, PLCB4, PRKAR2A, PRKCA, PTCHD4, PTPN4, PTPRT, PVALB, RALGAPA2, RANBP17, RERG, REV3L, RGS6, RGS7, RNF180, RNPC3, RORA, RPS6KA3, RUNDC3B, SCLT1, SCN1A, SEMA6D, SETBP1, SLC38A1, SLC44A5, SLC4A8, SLC6A17, SLC8A1, SNTG1, SPECC1, SPTBN4, SRRM3, ST8SIA1, TENM2, THSD7A, TIAM1, TNRC6A, TRANK1, TRIO, TRPC3, TSC22D1, TTBK2, TUT4, UNC13C, UPP1, VWC2, WNK2, ZBTB16, ZMAT4, ZNF292, ZNF385B
Column: 41380_2025_3133_MOESM2_ESM.xlsx-Sheet7-Unnamed_17

Genes (58): ADAM9, ARHGAP9, ARID3B, ARL5A, ATP13A3, BHLHE41, CD274, CDC42EP3, CHD1, CHD2, CHD9, CITED2, CTSC, CYRIB, DDX39A, EEPD1, ESCO1, FAM135A, FRMD4A, HAUS8, HS3ST1, IL1RAP, IL6R, INHBA, JDP2, KBTBD8, KDM7A, LRRFIP1, MAP2K3, MEF2A, MEF2C, MIS18BP1, NCOA3, NKX3-1, NUP54, PAG1, PDPN, PILRA, PLAU, PLAUR, PLEKHO1, POU2F2, PPIG, RRM2B, RUNX2, SERPINB9, SLC12A6, SLC25A37, SOAT1, SP3, SYNE4, TGFBR1, USP53, WDR91, ZBTB1, ZBTB21, ZCCHC8, ZNF655
Column: 41380_2025_3133_MOESM2_ESM.xlsx-Sheet7-Unnamed_18

Genes (49): ABHD17B, ACVR1C, AMD1, ANKRD36C, ANKS6, APIP, ASB13, BMP8B, BTBD3, CASP8AP2, CDR2L, CEP97, DSCAML1, DUSP7, FBXO32, FKBP7, GALR1, GOLGA4, KBTBD2, KCNK10, KMT2E, MBNL2, MBP, MGA, MTFR1, MXI1, NIPA1, PALB2, PAXBP1, PGM3, POGK, PPM1B, PPP1R16B, PTPRD, RICTOR, RMND5A, RNF144A, SERAC1, SLC24A2, SLC3A1, SPECC1, ST3GAL5, STRN, WDPCP, YBEY, ZDHHC11, ZGRF1, ZNF175, ZNF268
Column: 41380_2025_3133_MOESM2_ESM.xlsx-Sheet7-Unnamed_19

Genes (11): ASTN2, CMYA5, CTTNBP2, DSCAM, DSCAML1, KLF12, NTM, PRKCA, REV3L, SCN1A, SNTG1
Column: 41380_2025_3133_MOESM2_ESM.xlsx-Sheet7-Unnamed_20

Paper: PMC12532574
